Source: Rummagene, which extracts columns of genes from supplementary tables. Genes are given as human symbols even where the study used another organism, and not in the table's order.

Genes (14): HHIP, SLC5A5, PAX8, GAPDH, PTCH1, SHH, DHH, IHH, TG, GLI1, TPO, HHAT, TSHR, TTF1
Column: 12902_2025_Article_2055.nxml-Table_2-Target_gene

Paper: PMC12570805
